Paper: PMC7341754 (part 2 of 2)
Source: Rummagene, which extracts columns of genes from supplementary tables. Genes are given as human symbols even where the study used another organism, and not in the table's order.

Column: 41698_2020_125_MOESM1_ESM.xlsx-S_Data_S6-Unnamed_3
Caption: First, we performed mutation analysis **b**  Supplementary Data
Genes (425): A1BG, AANAT, ABCC10, ABCC5, ABHD8, ACAA1, ACBD5, ACCS, ADAMTS10, ADAMTSL5, AKAP8L, AMIGO2, AMIGO3, ANAPC10, ANK3, ANKMY1, ANKRD27, ANXA2R, APOA1, ARHGAP39, ARHGAP45, ARL14EP, ARNT, ASCC2, ATF7IP, ATG5, ATIC, ATL3, ATP2A1, ATP5MC2, ATP6V0C, ATP6V1C1, BCAS4, BCAT2, BCL11A, BLOC1S1, BOLA3, BRCA1, BRD2, BRD9, BRME1, BSCL2, BTG3, C15orf40, C17orf107, C17orf75, C19orf47, C1orf74, C3orf62, CAPN2, CBFA2T2, CBLN3, CBR3, CCDC126, CCDC150, CCDC6, CCR10, CD55, CD81, CDC5L, CDKL2, CELF2, CENPW, CFAP36, CHCT1, CHLSN, CHPF, CHRNE, CIART, CLCN7, CNST, COG2, COPS5, COQ2, COX5B, CPM, CPT1C, CRACR2A, CRADD, CSPP1, CTPS1, CWF19L2, CYB5R4, CYBA, DARS1, DCPS, DDB2, DHDDS, DHRS7B, DMC1, DNM1, DPP4, DTWD2, DUSP14, DUSP22, DUSP23, DUSP7, E2F6, ECT2, EEF1E1, EFCAB13, EFCAB6, EGR2, EID3, EIF3L, EPSTI1, EVI5, EXOC1, EXOC3L1, EXOC8, EZH1, F12, FAAP20, FAM110A, FAM111A, FAM234B, FAR1, FIGNL1, FOXK1, FUCA1, FUT4, FUZ, FZD7, G3BP1, GALC, GCC1, GLIPR1L2, GNAI2, GON7, GPD2, GPN3, GSTO2, GSTP1, H3C12, H4C6, HDAC4, HENMT1, HIBADH, HIVEP3, HLA-F, HMGA1, HPD, HPDL, HPF1, HRAS, HSPA1B, HYI, IGHMBP2, IL15, IL4I1, INPP5A, IRAK3, IRS1, IRS2, ITGA4, ITPKB, JRK, JRKL, KCNA3, KCNIP2, KCNQ4, KCTD1, KDM2B, KGD4, KLC2, KLF16, KLHDC7B, KPNA5, KTN1, LARP4, LBX2, LCLAT1, LDAF1, LDHB, LEMD3, LIPE, LMO4, LPAR2, LRATD2, LRFN4, LRRC14, LRRC24, LRRC34, LRRC47, LTB4R2, LTBP3, LTBP4, LUC7L, LY6G5C, LY75, LYPD3, MACIR, MADD, MAJIN, MAN1C1, MAP10, MAPDA, MARCHF8, MARVELD1, MDFIC, METAP1D, MGA, MIS18BP1, MKLN1, MROH6, MRPL55, MRPS25, MSC, MSH5, MST1R, MTCH2, MTMR6, MYADM, MYB, MYCBPAP, MYEF2, MYL11, MYL12A, NAGS, NAPRT, NAPSA, NDUFA5, NECAB3, NEFM, NEIL2, NEURL1, NFIC, NHLRC1, NHSL3, NKAPL, NMNAT3, NMRAL1, NPHP1, NRDE2, NUDT4, NUMBL, NUP155, NUP58, OBI1, OCIAD2, ONECUT1, OPA1, OSCP1, P4HTM, PAK1, PALM2AKAP2, PARP14, PARP4, PDE2A, PER1, PEX2, PEX5, PEX7, PFKM, PHF14, PHF19, PHLDB3, PITRM1, PKD2L2, PLCL2, PLD3, PLD6, PLIN2, PLSCR2, PNPLA7, POC5, POLR2D, PPFIA3, PPP1R2, PPT2, PRKCZ, PRMT2, PROCA1, PRR12, PSMD6, PSMG2, PSMG3, PTGER4, PTGES3, PTGR3, PTPN18, R3HCC1, RAB22A, RAC3, RASSF1, RBM17, RBMXL1, RCAN3, RCCD1, RCHY1, REC8, RECK, REEP3, RFX8, RHBDD1, RINL, RIPK3, RNF135, RNF207, RNGTT, RNH1, RNLS, RPL13, RPL39L, RPS26, RPS6KL1, RSPRY1, S100A11, SARM1, SEPHS2, SF3B6, SGK1, SH3GLB1, SKAP1, SLC16A14, SLC25A24, SLC25A39, SLC38A2, SLC39A4, SLC43A3, SLFN5, SMAD2, SND1, SNRPE, SNX32, SPACA6, SPAG9, SPART, SPDYA, SPON2, SRCIN1, SRI, SRRT, SRSF7, SSC4D, STAG3, STAM2, STAT3, STK10, STPG1, STPG2, STX12, STX1B, SUMF1, SVIP, SWSAP1, TBC1D20, TBC1D32, TCEANC2, TEX2, TFAM, TMBIM4, TMEM121B, TMEM143, TMEM52, TNFAIP8, TNK1, TNRC6B, TOP3B, TPK1, TPM2, TPRKB, TRAF5, TRAF6, TRIM2, TRIM4, TRIM59, TRPS1, TSACC, TTC17, TTC22, TUT7, TXNL1, TXNRD1, UBLCP1, UNC5CL, UPP1, USP13, USP4, USP44, UTP25, VHL, VILL, VIM, VRK1, WARS1, WDR17, WDR35, WHAMM, WNT3A, YIPF1, ZBTB3, ZBTB40, ZC3H13, ZC3HC1, ZFP28, ZFP3, ZKSCAN4, ZNF132, ZNF175, ZNF20, ZNF233, ZNF234, ZNF236, ZNF341, ZNF354C, ZNF43, ZNF48, ZNF492, ZNF568, ZNF570, ZNF578, ZNF615, ZNF624, ZNF665, ZNF670, ZNF677, ZNF714, ZNF763, ZNF783, ZNF83, ZNF845, ZNF875, ZP3, ZPBP

Column: 41698_2020_125_MOESM1_ESM.xlsx-S_Data_S7-Unnamed_5
Caption: First, we performed mutation analysis **b**  Supplementary Data
Genes (147): AFF1, AR, ATF3, BACH2, BATF, BCL11A, BCL3, BCL6, BCOR, BDP1, BHLHE40, BRD4, BRF1, BRF2, CBFB, CBX2, CBX8, CCNT2, CDK7, CDK9, CDX2, CEBPA, CEBPB, CHD1, CREBBP, CTCF, E2F1, E2F4, E2F6, EGR2, ELF1, ELK4, EP300, ERG, ESR1, ESR2, ETS1, EZH2, FLI1, FOS, FOSB, FOSL2, FOXA2, FOXP2, GABPA, GATA1, GATA2, GATA3, GATA6, GFI1B, GTF2B, HDAC1, HDAC2, HMGN3, HNF4A, HSF1, IKZF1, IRF1, IRF2, IRF3, JUN, KDM1A, KDM4A, KDM5B, KDM5C, KMT2A, LMO2, LYL1, MAFK, MED1, MED21, MEF2A, MEIS1, MYB, MYC, MYH11, NANOG, NCOA3, NCOR1, NCOR2, NFE2, NFYA, NFYB, NOTCH1, NR2C2, NR2F2, NR3C1, NSD2, PGR, PHF8, PML, POLR2A, POLR3A, POU2F2, POU5F1, PPARGC1A, RAD21, RARA, RARG, RBBP5, RBPJ, REST, RNF2, RUNX1, RUNX1T1, RUNX3, RXRA, SAP30, SETDB1, SIRT6, SIX5, SMAD1, SMAD3, SMARCA4, SMARCC1, SMARCC2, SMC1A, SMC3, SOX2, SP1, SPI1, SRF, STAG1, STAT1, STAT2, STAT3, SUPT20H, SUZ12, TAF1, TAL1, TBP, TCF12, TCF3, TCF7L2, TFAP2A, TP53, TRIM24, USF2, VDR, WRNIP1, YY1, ZBTB33, ZNF143, ZNF217, ZNF263, ZNF274, ZZZ3

Column: 41698_2020_125_MOESM1_ESM.xlsx-S_Data_S8-Supplementary_Data_S8_The_2_000_most_differentially_expressed_genes_among_hepatoblastoma_clusters_F_E1_E2_and_normal_liver
Caption: First, we performed mutation analysis **b**  Supplementary Data
Genes (1868): A1CF, AACS, AADAT, ABAT, ABCA10, ABCA6, ABCA8, ABCA9, ABCB4, ABCC10, ABCC3, ABCC5, ABCC9, ABCG2, ABHD12B, ABHD14A-ACY1, ABHD18, ABHD5, ABLIM3, ACAA1, ACAA2, ACACB, ACAD8, ACADL, ACADM, ACADS, ACAT1, ACBD4, ACBD5, ACBD7, ACLY, ACMSD, ACO1, ACO2, ACOT4, ACOX1, ACOX3, ACSL1, ACSL6, ACSM2A, ACSM2B, ACSM3, ACSM5, ACTR3C, ACVR1B, ACY1, ACYP2, ADAM23, ADAMTS18, ADAMTS4, ADAMTS6, ADCY10, ADCY6, ADGRA3, ADGRG3, ADGRG7, ADH1A, ADH1B, ADH1C, ADH4, ADI1, ADIPOR2, ADK, ADM, ADRA1A, ADRA2B, ADRA2C, ADRB2, ADSS1, AFAP1, AFG3L2, AFM, AFP, AFTPH, AGAP1, AGBL5, AGL, AGMAT, AGPAT1, AGPAT2, AGXT, AHCYL1, AIFM1, AIG1, AK2, AK3, AK8, AKR1A1, AKR1D1, AKR7A3, AKR7L, AKT1, ALAD, ALAS1, ALDH1A1, ALDH1B1, ALDH2, ALDH3A2, ALDH5A1, ALDH6A1, ALDH7A1, ALDH8A1, ALDH9A1, ALDOB, ALPL, ALX3, AMBP, AMDHD1, AMER1, ANG, ANGPTL3, ANGPTL6, ANKH, ANKRD27, ANKRD52, ANKRD65, ANKS6, ANO1, ANXA10, ANXA7, AOX1, AP3M2, AP4M1, APBA1, APBA2, APBB1, APBB1IP, APCDD1, APCS, API5, APMAP, APOC1, APOC2, APOC3, APOC4, APOF, APOH, APOL1, APOL6, AQP3, AR, ARFGAP3, ARHGAP39, ARHGEF12, ARHGEF17, ARHGEF2, ARHGEF26, ARID3A, ARID3C, ARL6IP1, ARL6IP6, ARMC9, ARRDC3, ASAP2, ASIC1, ASL, ASNS, ASPA, ASPDH, ASPG, ASPNAT, ASPSCR1, ASS1, ATAD5, ATAT1, ATF3, ATG101, ATG2A, ATG4A, ATP11C, ATP13A3, ATP8B2, ATXN7L3, AURKB, AVPI1, AVPR1A, AXIN2, AZGP1, B3GALNT1, B4GALNT4, B4GALT1, B4GALT5, BAG1, BAMBI, BBOF1, BBOX1, BBS12, BBS2, BCAM, BCAP29, BCAS1, BCKDHA, BCKDHB, BCKDK, BCL2L10, BCL2L13, BCL3, BCL7B, BCO2, BDH2, BEND3, BEND5, BEX1, BFSP1, BHLHE40, BHMT, BIK, BKGD, BLM, BLMH, BLNK, BLVRB, BMAL2, BMERB1, BMF, BMP4, BNIP2, BPHL, BRD3, BRD3OS, BTBD7, BUB1, BZW1, C18orf54, C1R, C1RL, C1S, C20orf204, C20orf96, C21orf58, C22orf15, C2CD4B, C4BPA, C4BPB, C4orf46, C5, C5orf34, C6, C8A, C8B, C8G, C9, C9orf78, CA13, CA2, CACNB2, CACNB4, CACNG4, CALM1, CAMK2B, CAPN5, CARS1, CASP7, CAT, CBR1, CBR4, CBX1, CBX2, CBX5, CBX6, CCDC152, CCDC170, CCDC25, CCDC34, CCDC71L, CCDC77, CCDC8, CCDC88C, CCDC93, CCNB1, CCNB2, CCNF, CCNO, CCPG1, CD14, CD24, CD248, CD274, CD34, CD40, CD7, CD8B, CDA, CDC37L1, CDCA4, CDCA7, CDK4, CDK5R1, CDK9, CDKN1A, CDRT4, CEBPB, CEBPD, CEL, CELSR2, CELSR3, CENPF, CEP126, CEP131, CEP152, CEP250, CEP41, CEP68, CERS1, CERS5, CES1, CES2, CETP, CFAP90, CFH, CFHR1, CFHR3, CFHR4, CFHR5, CFI, CFL2, CFP, CGREF1, CHCHD10, CHEK1, CHGB, CHI3L1, CHIC2, CHN1, CHP1, CHST10, CHST7, CHUK, CIB2, CIMAP3, CISH, CITED2, CITED4, CIZ1, CKAP4, CKB, CLDN1, CLDN19, CLEC1B, CLEC4G, CLEC4M, CLHC1, CLIP1, CLIP2, CLMN, CLPX, CLSTN1, CLTB, CLTRN, CLU, CLYBL, CMBL, CMC4, CMTM6, CNBP, CNDP1, CNDP2, CNOT6, CNPY3-GNMT, CNPY4, COL15A1, COL1A1, COL1A2, COL2A1, COL4A6, COL6A6, COL9A3, COLEC12, COPG2, COPRS, COQ10B, COQ6, COQ8A, COQ9, COX18, CP, CPA6, CPAP, CPB2, CPEB3, CPEB4, CPED1, CPM, CPNE1, CPNE8, CPT2, CPTP, CPXM1, CRABP2, CRADD, CRAT, CRCP, CREBL2, CREG1, CRHBP, CRLF1, CRP, CRTAP, CRY1, CRYBG2, CRYL1, CSPG4, CSRNP1, CSTPP1, CTBS, CTDSP2, CTH, CTHRC1, CTNNA2, CTNNA3, CTPS1, CTPS2, CTSL, CTSO, CTSV, CTTNBP2, CTXN1, CUEDC1, CUL7, CUX2, CYB561D1, CYB5A, CYC1, CYCS, CYP19A1, CYP1A1, CYP1A2, CYP26A1, CYP27A1, CYP2A6, CYP2A7, CYP2B6, CYP2C18, CYP2C19, CYP2C9, CYP2D6, CYP2D7, CYP39A1, CYP4F11, CYP4F2, CYP4F22, CYP4V2, CYTH2, DAO, DBH, DBN1, DCAF11, DCAF6, DCUN1D3, DCXR, DDX19B, DECR1, DENND2C, DEPDC1B, DEPDC7, DERA, DERL1, DET1, DEXI, DGAT2, DGCR6, DGCR6L, DGKD, DHODH, DHRS1, DHRS3, DHRS4, DHTKD1, DHX57, DIDO1, DIO1, DISP1, DKK1, DKK4, DLEC1, DLG3, DLG5, DLK1, DMGDH, DMKN, DMRTA1, DNAAF4, DNAJB9, DNAJC1, DNAJC18, DNAJC22, DNAJC25, DNAJC6, DNASE1L3, DNMT3A, DNMT3B, DNMT3L, DOCK3, DPEP1, DPF3, DPYD, DPYS, DQX1, DRC11, DRC7, DROSHA, DTX1, DTX4, DUSP1, DUSP10, DUSP5, DUSP9, DVL2, DYNC1I1, DYNLT4, DYRK1B, DZIP3, E2F5, EAPP, ECHDC2, ECHS1, ECI1, ECI2, ECM2, EDARADD, EDC3, EDEM1, EFNA4, EFR3A, EGFL6, EGLN1, EHHADH, EHMT2, EIF5, ELOVL4, ELP1, EML6, ENDOG, ENO2, ENPEP, ENTPD8, ENTREP3, EPAS1, EPCAM, EPHA2, EPHB2, EPHX1, EPHX2, EPO, EPS8L3, ERCC3, ERP44, ERVMER34-1, ESR1, ETFA, ETFDH, ETFRF1, ETNPPL, ETS2, ETV1, ETV4, EVA1A, EVX1, EXOC7, EXT1, F11, F9, FAAH, FAH, FAHD2A, FAM107B, FAM110C, FAM13C, FAM149A, FAM161A, FAM162A, FAM177A1, FAM20A, FAM217B, FAM219B, FAM222B, FAM3B, FAM3C, FAM53B, FAM8A1, FANCE, FANCG, FANCI, FBLIM1, FBLN1, FBN3, FBP1, FBXL18, FBXL19, FBXL2, FBXL3, FBXO3, FBXO31, FBXO8, FCGR3B, FCN2, FDX1, FERMT1, FERMT2, FETUB, FFAR2, FGA, FGB, FGD1, FGF17, FGF8, FGF9, FGG, FGGY, FH, FIGN, FKBP10, FKBP5, FLVCR1, FMNL2, FMO3, FMO4, FMO5, FMOD, FN3K, FNDC4, FNDC5, FNIP2, FOCAD, FOSL1, FOXJ1, FOXM1, FOXO3B, FOXQ1, FPGS, FRAS1, FRMD4B, FRRS1L, FTCD, FUOM, FURIN, FUT2, FXYD1, FZD9, G0S2, GABARAPL1, GADD45A, GADD45B, GADD45G, GALNT10, GALNT7, GAMT, GAREM1, GASK1A, GATD3, GATM, GBA3, GBE1, GBP1, GBP7, GBX2, GC, GCDH, GCH1, GCHFR, GCK, GCKR, GCLC, GCLM, GCNT1, GCSH, GDA, GDF11, GDF9, GFM1, GFOD1, GFOD2, GGACT, GHITM, GHR, GIPC2, GLG1, GLMN, GLRX, GLRX2, GLS2, GLUL, GLYAT, GLYATL1, GNA12, GNAO1, GNAS, GNB3, GNE, GNG4, GNMT, GNPAT, GNPNAT1, GOLGA6C, GOLPH3, GORASP1, GOT1, GOT2, GPAT3, GPD1, GPHN, GPLD1, GPR107, GPR161, GPR35, GPR88, GPT, GPX7, GRAMD1C, GRAMD4, GREB1, GRHL1, GRHPR, GRIK2, GRK3, GRPEL1, GSDME, GSTA1, GSTA2, GSTO1, GSTP1, GSTZ1, GTF3C2, GTSE1, GXYLT2, GYS2, H2AC25, H3C10, H3C6, HAAO, HABP2, HACE1, HACL1, HADH, HADHB, HAGH, HAGHL, HAL, HAMP, HAO1, HAO2, HASPIN, HBM, HDAC11, HDAC2, HDAC4, HDIP1, HEATR6, HEBP1, HEBP2, HERPUD1, HES1, HEY1, HGD, HGFAC, HIBADH, HIBCH, HIC2, HIF1AN, HIGD1A, HIPK3, HIVEP1, HJV, HMCES, HMGA2, HMGCL, HMGN5, HMOX2, HNRNPA1, HNRNPAB, HNRNPF, HOGA1, HOOK1, HOXA3, HPD, HPDL, HPGD, HPS3, HPS5, HPX, HRC, HRG, HSCB, HSD17B10, HSD17B13, HSD17B6, HSD17B8, HSD3B7, HSDL1, HSDL2, HSPA12A, HTR1D, HUNK, HUS1, HYCC2, IBTK, ICAM1, ICAM3, ID1, ID2, IDH3A, IDNK, IDO2, IER2, IFNAR1, IFT52, IFT56, IGBP1, IGDCC3, IGDCC4, IGF1, IGF2BP1, IGF2BP2, IGF2BP3, IGFALS, IGFBP3, IGFBP4, IGFBPL1, IGSF1, IGSF3, IKBKE, IL13RA1, IL13RA2, IL15RA, IL17RD, IL1RAP, IL27, IL32, IL4I1, IL4R, IL7, IMPDH2, INAVA, INHBC, INPP5J, INSIG1, INTS10, INTS6, INTS9, IP6K1, IRF1, ISOC1, ISOC2, ISYNA1, ITCH, ITGA2, ITGA6, ITIH4, ITM2C, ITPK1, ITPRIPL1, ITSN1, IVD, IYD, JARID2, JRK, JRKL, JUND, KALRN, KAT2B, KBTBD11, KCNE3, KCNJ3, KCNJ8, KCNK5, KCNN2, KCNN3, KCNU1, KCTD14, KCTD7, KDELR1, KDM8, KDSR, KHK, KIAA0040, KIAA0753, KIAA1549, KIAA1614, KIAA1671, KICS2, KIF18B, KIF26B, KIF2C, KIF3A, KIF7, KIZ, KLF10, KLF11, KLF6, KLF9, KLHL15, KLHL2, KLKB1, KMO, KNG1, KNTC1, KPNA1, KRABD3, KREMEN1, KRT18, KRT8, KSR1, KYNU, L3MBTL1, LACTB, LACTB2, LAMA3, LAMA4, LAMB1, LAMC1, LAP3, LAPTM4B, LARP1B, LARP4, LCAT, LDB1, LDHD, LDLRAD2, LEAP2, LEF1, LGI2, LGR5, LIME1, LIMK1, LIN28B, LIN7C, LINGO1, LIPG, LLGL1, LMBRD1, LMCD1, LMOD1, LNX2, LOC102724428, LOC728743, LONP2, LONRF3, LOXL2, LPA, LPCAT1, LPCAT4, LPIN2, LRG1, LRP4, LRRC1, LRRFIP2, LSG1, LSM11, LTA4H, LURAP1L, LUZP1, LYRM4, LYSMD2, LYSMD3, LZTS2, MACO1, MACROD1, MACROH2A2, MAFF, MAFK, MAGED1, MAGED2, MAIP1, MAN1C1, MAOB, MAP1B, MAP1LC3A, MAP2K1, MAP2K3, MAP3K14, MAP3K2, MAP3K4, MAP3K5, MAP4K4, MAP7, MAP7D2, MAPK13, MAPRE3, MARCKSL1, MAT1A, MATN3, MBD4, MBL2, MBNL2, MCC, MCCC1, MCEE, MCL1, MCTP1, MDFI, MDK, MEAK7, MED12, MEGF9, MEP1A, MEX3A, MFAP2, MFGE8, MFSD2A, MGAT3, MGLL, MGMT, MGST1, MIA2, MIDEAS, MIER2, MIMS1, MINAR1, MLF2, MLLT6, MLYCD, MMAA, MMACHC, MMP2, MMP25, MMS19, MMS22L, MMUT, MOCS2, MOGAT2, MPC1, MPPED1, MPZL1, MRO, MRPL32, MRPL34, MRPL54, MSI2, MSL1, MSRA, MSX1, MT1X, MT2A, MT3, MTA3, MTCL2, MTCP1, MTFMT, MTHFD1, MTHFS, MTM1, MTMR2, MTR, MUC3A, MYBL2, MYCN, MYEF2, MYH10, MYH7B, MYO16, MYO1A, MYO1B, MYO1E, MYOM2, N4BP2L1, N4BP3, NAA40, NAAA, NAALADL1, NADK2, NAGLU, NAMPT, NANOS1, NAP1L1, NAPA, NAT14, NAT2, NATD1, NCAPD2, NCAPH, NCOA7, NCSTN, NDFIP1, NDFIP2, NDRG2, NDRG3, NDUFA5, NDUFAF1, NDUFAF6, NDUFC2-KCTD14, NDUFS7, NDUFV2, NECTIN1, NEK11, NETO2, NFIA, NFIL3, NFKBIA, NFKBIB, NFKBIZ, NHERF2, NINJ2, NIT2, NKD1, NKIRAS1, NNMT, NNT, NOAZFP, NOCT, NOTCH3, NOTUM, NPNT, NPTX1, NQO1, NQO2, NR3C2, NRAP, NRBF2, NRSN2, NRXN3, NSD2, NSUN2, NSUN6, NT5DC2, NTM, NTN1, NTN4, NUDT1, NUDT7, NUGGC, NYNRIN, OAF, OCIAD2, ODAM, OGDHL, OIT3, OLFM2, OLFML2B, OPLAH, OPN3, OSBP, OSBPL11, OSBPL1A, OSBPL3, OSBPL7, OSBPL9, OSGIN2, OTC, OTUB2, OXCT1, OXNAD1, P3H3, P3H4, PACC1, PACRG, PAFAH1B3, PALM2AKAP2, PANK1, PAOX, PAPSS1, PAPSS2, PAQR8, PARD3B, PBLD, PCCA, PCCB, PCGF2, PCGF5, PCK1, PCK2, PCSK5, PCTP, PCYOX1L, PDE12, PDE6B, PDGFRB, PDGFRL, PDHA1, PDIA5, PDLIM5, PDLIM7, PDSS2, PDXDC1, PDZD7, PDZK1, PEBP1, PEG10, PEG3, PEMT, PEPD, PEX11G, PEX19, PEX3, PFKFB4, PFKM, PGAP4, PGC, PGCKA1, PGF, PGGT1B, PGLYRP2, PGM1, PGRMC1, PHETA2, PHOSPHO2-KLHL23, PHYH, PHYHD1, PHYHIPL, PI4K2B, PIF1, PIGU, PIGZ, PIK3AP1, PIK3R1, PIK3R2, PIM3, PIMREG, PINK1, PIP4K2B, PIPOX, PITPNA, PITPNM2, PKLR, PKM, PKN3, PLAAT3, PLAG1, PLCG1, PLD1, PLEK2, PLEKHB1, PLEKHF1, PLEKHH1, PLG, PLGLB1, PLGLB2, PLK1, PLK3, PLPBP, PLPP3, PLPP6, PLPPR1, PLVAP, PLXNA1, PMEL, PMFBP1, PMM2, PNMA3, PNPLA7, PNPLA8, PNPO, PNRC1, POGLUT2, POLD4, POLG2, POLR1E, POMT2, PON1, PON3, POU2AF3, PP2D1, PPARGC1A, PPARGC1B, PPID, PPL, PPM1A, PPM1F, PPP1R15B, PPP1R1A, PPP1R1C, PPP1R3B, PPP1R9A, PPP2CB, PPP2R3B, PPP3R1, PPP4R4, PPT2, PRAG1, PRDM16, PRG4, PRKAA2, PRKACA, PRKCQ, PRKD1, PRODH, PROK2, PROS1, PRR11, PRR15L, PRR19, PRR36, PRR5, PRR5-ARHGAP8, PRR9, PRRG4, PRTG, PSMA2, PSMA3, PSMD12, PSRC1, PTCH1, PTGDR2, PTGES3L, PTGR1, PTK7, PTMS, PTP4A1, PTP4A3, PTPDC1, PTPN14, PTPN3, PTPRZ1, PTS, PTTG1, PUS3, PXDC1, PXMP2, PXYLP1, PYCR1, PYGB, PZP, QDPR, R3HDM1, RAB12, RAB14, RAB18, RAB20, RAB26, RAB27A, RAB33B, RAB34, RAB3D, RAB5A, RAB7A, RAB8A, RACGAP1, RAD23B, RANBP3L, RANGRF, RAPH1, RARRES2, RASD1, RASGEF1B, RASL10B, RASL11A, RASL12, RASSF10, RAVER2, RBKS, RBM47, RBMXL1, RBP4, RBP5, RCAN1, RCBTB1, RCL1, RCN2, RCOR2, RDH10, RDH16, RDH5, REEP2, REEP6, REG3A, REPS2, RFLNA, RGN, RGPD1, RGS10, RGSL1, RHBDL3, RHBG, RHNO1, RHOB, RHOBTB1, RHOBTB2, RHOD, RHOU, RHPN1, RIDA, RILP, RIMKLA, RIOK3, RIOX2, RIPK4, RITA1, RMC1, RMDN3, RNASE4, RND1, RND3, RNF125, RNF128, RNF13, RNF130, RNF144A, RNF152, RNF157, RNF185, RNF214, RNF43, RNF44, RNFT1, ROBO1, ROM1, RP2, RPAP1, RPL18A, RPL28, RPRD1B, RPS2, RRAS2, RTKN2, RTL10, RTN4, RUMY1, SACS, SALL2, SALL4, SANBR, SAPCD2, SAR1B, SARDH, SAV1, SBDS, SCAMP5, SCNN1A, SCP2, SCUBE3, SCYL2, SDC4, SDHA, SDHB, SDHD, SDK1, SDS, SDSL, SEC14L2, SEC14L4, SEC22B, SEC24B, SELENOO, SELENOP, SEMA3C, SEMA4B, SEMA5B, SEPHS2, SEPSECS, SERP1, SERPINB8, SERPINB9, SERPINC1, SERPINE1, SERPINE2, SERPING1, SERPINH1, SERPINI1, SERTAD1, SETD3, SFI1, SGK1, SGO2, SGPP1, SH3BGRL2, SH3PXD2B, SH3RF1, SH3RF3, SHB, SHBG, SHMT1, SIAE, SIGIRR, SIK1, SIPA1L2, SIX4, SLC14A2, SLC15A1, SLC16A11, SLC16A2, SLC17A3, SLC1A1, SLC20A1, SLC22A1, SLC22A10, SLC22A11, SLC22A23, SLC22A7, SLC24A5, SLC25A15, SLC25A18, SLC25A20, SLC25A25, SLC25A32, SLC25A35, SLC25A36, SLC25A4, SLC25A45, SLC25A47, SLC26A2, SLC26A6, SLC27A2, SLC27A5, SLC28A1, SLC29A4, SLC2A1, SLC31A1, SLC35A3, SLC35C1, SLC35D1, SLC35D3, SLC35E2B, SLC35G1, SLC37A4, SLC38A10, SLC38A2, SLC38A4, SLC39A10, SLC39A14, SLC3A1, SLC41A2, SLC41A3, SLC43A3, SLC46A3, SLC51A, SLC6A1, SLC6A13, SLC6A4, SLC6A7, SLC6A9, SLC75A1, SLC7A10, SLC7A11, SLC7A5, SLC7A6, SLC7A6OS, SLCO1B1, SLCO2B1, SLFNL1, SMAD1, SMARCA4, SMARCAL1, SMCO4, SMG6, SMIM12, SMIM14, SMIM3, SMYD2, SNAP29, SNIP1, SNTG1, SNX1, SNX9, SOBP, SOCS2, SOCS6, SOD1, SOD2, SORCS1, SORD, SORT1, SOX12, SP5, SP6, SPAG1, SPATA1, SPATA6L, SPATC1L, SPATS2, SPDL1, SPG21, SPINDOC, SPINK1, SPP1, SPR, SPRYD4, SPSB1, SPTBN2, SQOR, SRARP, SRC, SRD5A1, SRD5A2, SRD5A3, SRGAP2, SRP54, SRPRA, SRRM3, SS18, SSC4D, ST20-MTHFS, ST3GAL6, ST8SIA3, STARD5, STAT3, STEAP3, STEAP4, STK25, STK33, STK35, STMN1, STOM, STOX1, STRA6, STRN3, SUCLG1, SUCLG2, SULT1A1, SULT1A2, SULT1C2, SULT1C4, SULT2A1, SULT4A1, SUN2, SUPT3H, SURF1, SV2A, SYAP1, SYDE2, SYN1, SYNGAP1, SYT12, SYT15, SYT7, TACC3, TAF6, TANGO6, TAPT1, TARBP1, TBC1D13, TBC1D15, TBCB, TBCK, TBX4, TCAF2, TCF3, TCF7, TCOF1, TDO2, TEAD2, TEDC2, TENT5A, TESC, TET1, TF, TFF3, TFR2, TGDS, TGM2, THAP5, THBS4, THOC5, THRSP, THY1, TIA1, TICRR, TIGD1, TIGD2, TIGD7, TIPARP, TJP2, TJP3, TKFC, TLCD4, TLCD5, TM6SF2, TMBIM6, TMC7, TMCC2, TMED3, TMEM123, TMEM131L, TMEM132A, TMEM134, TMEM176A, TMEM176B, TMEM192, TMEM201, TMEM220, TMEM237, TMEM238, TMEM245, TMEM33, TMEM44, TMEM45A, TMEM62, TMEM70, TMEM98, TMOD1, TMPRSS6, TMT1A, TMT1B, TNFAIP1, TNFRSF19, TNFRSF1A, TNNC1, TOR1A, TP53BP1, TP53I3, TP53INP1, TP53INP2, TPD52L2, TPMT, TPRG1, TPST1, TPST2, TRAF4, TRAIP, TRAPPC8, TREH, TRH, TRIB1, TRIB2, TRIM15, TRIM16, TRIM17, TRIM35, TRIM45, TRIM55, TRIM59, TRIM71, TRIP13, TRMT11, TRPC1, TRPM8, TRPV4, TSC22D2, TSKU, TSPAN1, TSPAN18, TSPAN5, TSPYL1, TSPYL4, TTC36, TTC39C, TTLL1, TTLL4, TTPA, TTPAL, TTR, TUBB3, TUBE1, TUG1, TULP3, TUSC1, TVP23C-CDRT4, TXNDC11, TYRO3, UAP1, UBAP1, UBAP2, UBE2C, UBE2D3, UBE3D, UBL3, UCHL1, UCK2, UGDH, UGGT1, UGP2, UGT2B10, UGT2B11, UGT2B15, UGT2B28, UGT2B4, UGT2B7, UGT3A2, UHRF1, UNC119B, UNC5CL, UNC80, UPB1, UPP1, UQCR11, UQCRQ, UROC1, USH2A, USP11, USP12, USP15, USP2, USP22, USP27X, USP38, USP46, USP54, UTP3, UTRN, UXS1, VANGL2, VASH2, VKORC1, VMO1, VNN1, VPS11, VPS4B, VTN, WASF1, WASF2, WDCP, WDR35, WDR44, WDR54, WDR72, WFS1, WHAMM, WNK4, WNT3, WSCD1, WWC1, XBP1, XDH, XRCC1, XXYLT1, YAF2, YEATS2, YES1, ZBED8, ZBTB12, ZBTB21, ZBTB25, ZBTB40, ZBTB43, ZBTB7C, ZC2HC1A, ZC2HC1C, ZC3H12A, ZCCHC24, ZFAND4, ZFAND5, ZFAND6, ZFP36, ZFP36L1, ZFYVE26, ZG16, ZGPAT, ZIK1, ZKSCAN5, ZMYM3, ZMYND8, ZNF14, ZNF233, ZNF273, ZNF280B, ZNF286A, ZNF367, ZNF382, ZNF385C, ZNF385D, ZNF391, ZNF496, ZNF512, ZNF518A, ZNF581, ZNF607, ZNF610, ZNF618, ZNF660, ZNF684, ZNF695, ZNF703, ZNF709, ZNF710, ZNF711, ZNF738, ZNF74, ZNF740, ZNF775, ZNF800, ZNF853, ZNF883, ZNRF2, ZNRF3, ZP3, ZRANB3, ZSCAN20, ZSCAN26, ZSWIM5, ZXDB
